Gene lists read by software from the paper's tables and supplementary files (Rummagene). Names were converted to human gene symbols, whatever the organism studied; row order is not kept.

Genes (28): ABCA7 ABI3 ADAM10 ALPK2 APOE ARHGAP27 BIN1 CASS4 CD2AP CD33 CD38 CLU CR1 CRHR1 CTSB GBA1 GCH1 HLA-DQA1 HLA-DRB1 INPP5D MS4A6A PICALM SIPA1L2 SORL1 SP1 STAB1 TLR9 TREM2
Column: v1.xml-Table_1-GeneB

Genes (6): ABI3 CSF1R GRN PLCG2 TREM2 TYROBP
Column: v1.xml-Table_2-Gene

Paper: PMC6594693
